Paper: PMC6323827
Gene lists read by software from the paper's tables and supplementary files (Rummagene). Names were converted to human gene symbols, whatever the organism studied; row order is not kept.

Column: 12864_2018_5320_MOESM6_ESM.xlsx-Cluster-DEGs_info
Caption: Ontology (GO) and KEGG analysis for each cluster group are shown in Additional file **6**  Table S5. The hierarchical clustering analysis data of the differentially expressed genes (DEGs) in seed, stem, and leaf responses to submergence treatment. (XLSX 722 kb)
Genes (6): C2, C3, C4A, C5, C6, C7
